Paper: PMC6739105 (part 1 of 20)
Gene lists read by software from the paper's tables and supplementary files (Rummagene). Names were converted to human gene symbols, whatever the organism studied; row order is not kept.

Column: aau4139_Table_S2.xlsx-CMCFinalOut-Unnamed_43
Caption: Table S2
Genes (2481): A2M, AAR2, ABCA3, ABCA9, ABCE1, ABCF3, ABCG4, ABHD10, ABL2, ABLIM2, ABTB1, ACBD3, ACBD7, ACOT11, ACOX1, ACP1, ACSL1, ACSL6, ACTR1A, ACYP2, ADAM10, ADAM9, ADAMTS19, ADAMTSL2, ADCK2, ADCY6, ADCY8, ADD3, ADGRB2, ADGRB3, ADGRL3, ADH5, ADIPOR1, ADO, ADRM1, ADTRP, AEBP2, AFAP1L1, AFDN, AFF3, AFG1L, AFG2A, AGAP3, AGGF1, AGPAT1, AGPAT3, AGPAT5, AHCTF1, AHCYL2, AIDA, AJAP1, AK4, AK5, AKAP9, AKIRIN1, AKR7A3, AKT1, ALDOA, ALKBH2, ALKBH4, ALKBH8, AMER3, AMFR, AMN1, AMOTL1, ANAPC13, ANAPC2, ANGEL2, ANGPT1, ANK2, ANKLE2, ANKMY2, ANKRD11, ANKRD13D, ANKRD17, ANKRD46, ANKRD52, ANKRD62, ANKRD9, ANKS1B, ANKZF1, ANO5, ANP32A, ANTXR1, ANXA1, ANXA6, AP1AR, AP1G1, AP1G2, AP2A1, AP2A2, AP2M1, AP5Z1, APBB1, APEH, APIP, APOO, APPL2, AQP1, AR, ARF1, ARF4, ARFGEF2, ARHGAP12, ARHGAP35, ARHGAP39, ARHGDIA, ARHGEF12, ARHGEF25, ARID2, ARID5B, ARIH1, ARIH2, ARK2N, ARL1, ARL10, ARL15, ARL2, ARL4A, ARL5B, ARL6, ARL6IP1, ARL6IP5, ARL8B, ARMC10, ARMCX2, ARPC5, ARPC5L, ARRB1, ASAP2, ASB8, ASPHD1, ASPSCR1, ASRGL1, ASTN1, ASXL1, ATAD1, ATCAY, ATF2, ATF7IP, ATG101, ATG13, ATG3, ATG4B, ATG9A, ATL1, ATL3, ATM, ATMIN, ATP13A3, ATP13A4, ATP1A1, ATP1B1, ATP1B2, ATP2A2, ATP2B2, ATP5F1C, ATP5MC3, ATP5ME, ATP5MF, ATP5MG, ATP5MJ, ATP5MK, ATP5PD, ATP5PO, ATP6AP2, ATP6V0C, ATP6V1B2, ATP6V1G2, ATP8A1, ATPSCKMT, ATRAID, ATXN10, ATXN1L, ATXN7, ATXN7L3B, AURKAIP1, AUTS2, AVIL, AZIN1, B3GALT1, B3GALT2, B3GNT2, B4GALNT4, B4GAT1, BACH1, BAG3, BAG4, BAG5, BAP1, BARD1, BASP1, BAZ1A, BBIP1, BBLN, BBS7, BCAP31, BCL2, BCL2L1, BCOR, BCR, BDNF, BET1L, BEX1, BEX2, BEX3, BICDL1, BLCAP, BLOC1S4, BMERB1, BMP6, BRAF, BRD3OS, BRF1, BRI3, BRMS1, BRPF1, BRWD3, BSN, BTBD10, BTD, BTF3L4, BTG3, BTNL9, C10orf105, C11orf87, C12orf76, C18orf21, C19orf25, C19orf47, C1QL3, C1QTNF4, C1R, C1RL, C1S, C1orf115, C1orf198, C1orf216, C2CD3, C2CD4C, C2orf69, C2orf80, C3orf80, C5orf24, C8orf34, CA10, CAB39, CABLES1, CACHD1, CACNA1E, CACNA2D3, CACNB3, CADM1, CADM3, CADPS, CALCOCO2, CALHM1, CALM1, CALM3, CALML4, CALN1, CAMK1D, CAMK2D, CAMK2G, CAMK2N1, CAMK4, CAMKK2, CAMKV, CAMTA1, CANX, CAP1, CAPN10, CAPN5, CAPRIN1, CAPZA1, CARNMT1, CARNS1, CASP4, CAVIN1, CBS, CBX6, CCBE1, CCDC106, CCDC12, CCDC126, CCDC138, CCDC174, CCDC25, CCDC28B, CCDC3, CCDC43, CCDC50, CCDC6, CCDC71L, CCDC85B, CCDC85C, CCK, CCNC, CCNG1, CCNG2, CCNL1, CCNL2, CCPG1, CCSAP, CCSER1, CCT3, CCT4, CCT6A, CCT8, CD2BP2, CD302, CD34, CD47, CDC123, CDC23, CDH12, CDH13, CDH18, CDH2, CDK18, CDK20, CDK5, CDK5R1, CDK8, CDKN2D, CDS1, CELF1, CEND1, CEP104, CEP112, CEP131, CEP135, CEP170, CEP20, CEP57, CEP63, CEP70, CEPT1, CFAP251, CFAP52, CFDP1, CFL1, CFL2, CGGBP1, CHAMP1, CHD3, CHD7, CHD9, CHIC1, CHID1, CHM, CHML, CHMP1A, CHMP1B, CHMP2A, CHN1, CHP1, CHRM1, CHRM2, CHRM3, CHRNA2, CHRNB2, CHST11, CIAO1, CIAO2A, CIAO2B, CIART, CIB2, CIMAP3, CIP2A, CITED2, CITED4, CKAP5, CKB, CLDN1, CLEC14A, CLIC4, CLMN, CLOCK, CLP1, CLSTN1, CLSTN2, CLSTN3, CLTA, CLTC, CLUH, CMPK1, CMTM4, CNDP2, CNIH2, CNIH3, CNOT10, CNOT12, CNOT6L, CNOT8, CNOT9, CNP, CNPY2, CNPY4, CNST, CNTN2, CNTNAP2, CNTRL, COA5, COA6, COG6, COL24A1, COL5A2, COLGALT1, COMMD1, COPA, COPB1, COPG1, COPRS, COPS2, COPS4, COPS8, CORT, COX14, COX4I1, COX5A, COX5B, COX6C, COX7A1, COX7A2L, CPEB2, CPLANE1, CPLX2, CPNE8, CPSF2, CPSF6, CPT2, CRACDL, CRB2, CREBZF, CRIP2, CRISPLD1, CRK, CRNKL1, CRTAP, CRTC3, CSAD, CSE1L, CSF2RA, CSMD3, CSNK2B, CSRNP3, CSRP1, CSTB, CSTF2T, CTDNEP1, CTDSPL, CTIF, CTNNB1, CTNNBIP1, CTNND1, CTR9, CTSL, CTTNBP2NL, CTXN1, CUL5, CUX1, CWC15, CWC22, CWC27, CXCL14, CXCR4, CXXC4, CXXC5, CYB561D1, CYB5R2, CYCS, CYP4X1, CYP7B1, DAAM2, DACT3, DAG1, DAGLA, DAPK3, DAW1, DBI, DBNDD2, DCAF1, DCDC2, DCLRE1A, DCTN1, DCTN2, DCTN4, DCTN5, DCUN1D2, DDAH2, DDB1, DDI2, DDRGK1, DDX21, DDX23, DDX31, DDX42, DDX47, DEAF1, DENND11, DENND4B, DEPP1, DERL1, DFFA, DGAT1, DGKI, DHX36, DIO2, DIPK2A, DIRAS2, DIS3L2, DLAT, DLG5, DLGAP1, DLGAP2, DLL1, DLST, DMTN, DNAAF1, DNAH14, DNAI4, DNAJB14, DNAJB2, DNAJB5, DNAJB9, DNAJC13, DNAJC18, DNAJC7, DNAJC9, DNMT1, DOC2A, DOCK10, DOCK11, DOCK4, DOCK5, DONSON, DOP1B, DPH3, DPH6, DPM2, DPM3, DPP10, DPYD, DRAP1, DSTN, DSTYK, DTNA, DTX3, DUSP7, DUT, DYNC1H1, DYNC1LI1, DYNC2H1, DYNLT2B, DYRK1A, DYRK3, EAPP, ECHS1, ECPAS, EEF2, EFCAB14, EFHD2, EFNA5, EGFL7, EGFR, EGR3, EI24, EIF1, EIF2AK3, EIF2AK4, EIF3F, EIF3G, EIF3M, EIF4A2, EIF4A3, EIF4E1B, EIF4E3, EIF4EBP1, EIF4EBP2, EIF5A2, EIF6, ELAC1, ELAVL4, ELK4, ELMO1, ELP2, ELP6, EMC1, EMC10, EMC3, EMC7, EMC8, ENAH, ENDOD1, ENHO, ENOPH1, ENPP2, ENSA, ENTPD3, ENTPD4, ENTPD6, ENTPD7, EP400, EPB41, EPC1, EPM2AIP1, EPRS1, ERCC6L2, ERG28, ERGIC3, ERI3, ESAM, ESD, ESRRG, ETNK1, ETV5, EVI5L, EVL, EXOC4, EXOSC10, EXOSC6, EXT2, EXTL2, F11R, F8, FAAH, FABP5, FABP6, FABP7, FADS1, FAM107A, FAM110C, FAM117B, FAM131A, FAM131B, FAM133A, FAM133B, FAM135B, FAM13A, FAM149B1, FAM163A, FAM167A, FAM168B, FAM169A, FAM171A1, FAM171A2, FAM174A, FAM177A1, FAM204A, FAM216A, FAM219A, FAM229B, FAM241B, FAM53C, FAM78B, FAM91A1, FAN1, FANCB, FANCF, FANCM, FAR1, FARSA, FASTKD1, FASTKD4, FBLL1, FBLN2, FBN1, FBXL16, FBXL17, FBXL5, FBXL7, FBXO11, FBXO25, FBXO28, FBXO33, FBXO34, FBXW5, FCHO1, FEM1B, FEZ1, FGD6, FGF11, FGF17, FGF2, FHIT, FILIP1L, FIS1, FITM2, FKBP8, FLAD1, FLII, FLRT2, FLYWCH2, FMNL1, FMNL3, FN3K, FNBP1L, FNDC5, FNDC9, FOCAD, FOXJ1, FOXJ3, FRMD5, FRS2, FSD1, FSD2, FSTL1, FTH1, FUBP1, FUNDC2, FUT1, FXYD1, FZD1, GABARAPL1, GABBR1, GABPA, GABRA2, GABRA5, GABRB2, GABRB3, GABRD, GADD45GIP1, GALNT10, GALNT11, GALNT17, GALNT9, GAN, GAPVD1, GAREM2, GATAD2B, GCC2, GDI1, GDPD1, GEMIN6, GET1, GET3, GFPT2, GFRA2, GGCX, GGPS1, GID4, GIGYF1, GIGYF2, GIMAP1, GIMAP8, GJD2, GK5, GLDC, GLMN, GLOD4, GLRX5, GLS, GLUD1, GMPS, GNA12, GNA14, GNAZ, GNG2, GNG5, GNG7, GNL1, GNL3, GOLGA2, GOLGA4, GOLGB1, GOLM1, GOLM2, GON4L, GOT1, GPAM, GPAT3, GPATCH11, GPATCH8, GPBP1L1, GPCPD1, GPHN, GPLD1, GPM6A, GPR107, GPR137C, GPR158, GPR162, GPR173, GPR27, GPR62, GPR85, GPR88, GPRASP1, GPRC5B, GPRC5C, GPRIN1, GPT2, GPX3, GRAMD1C, GRAMD2A, GRAMD2B, GRB2, GRIA1, GRIA4, GRID2, GRIK4, GRIN1, GRIN3A, GRINA, GRIP1, GRIP2, GRK4, GRM1, GRM2, GRM3, GRM5, GRM7, GSN, GSTO1, GTF2A1, GTF2B, GTF2E2, GTF3C2, GTF3C4, GTF3C5, GTPBP8, GUCY1A2, GUK1, GYG1, H1-10, H1-4, H2AC20, H2AC21, H2AX, H2AZ1, H2BC18, H2BC21, H2BC5, H3-3A, H3-3B, H4C3, HABP4, HACL1, HADHB, HAPLN2, HAPSTR1, HARS1, HAX1, HCN4, HDGFL3, HDHD2, HDIP1, HDLBP, HDX, HEATR3, HEATR5A, HECTD2, HELLS, HENMT1, HERC2, HES4, HES6, HEY1, HHIP, HIGD1A, HIGD2A, HIKESHI, HILPDA, HIPK1, HK1, HLA-A, HMBOX1, HMCES, HMGN1, HMGN2, HMGN4, HNRNPA2B1, HNRNPA3, HNRNPAB, HNRNPF, HNRNPLL, HNRNPU, HOMER1, HOOK1, HOPX, HRH1, HS6ST2, HS6ST3, HSBP1L1, HSD11B1L, HSD17B11, HSD17B4, HSPA13, HSPA1A, HSPA1B, HSPA2, HSPA4L, HSPA8, HSPD1, HTR1A, HTR1F, HTR3B, HTT, HUNK, HYCC2, HYOU1, IARS1, ICA1L, ICE1, ID4, IER3IP1, IFNAR1, IFRD2, IFT122, IFT140, IFT172, IGLON5, IGSF1, IGSF3, IL17RD, IL33, IL34, IL6ST, ILF2, ILF3, ILRUN, IMPA2, IMPACT, IMPDH2, INKA2, INO80E, INPP5J, INPP5K, INSIG2, INSYN1, INTS14, INTS3, INTS6L, INTS8, INTU, IP6K1, IPO7, IPO9, IQGAP3, IRAK1, IRF2BP1, IRGQ, IRS2, ISCA2, ISG20, ISLR2, ITGA1, ITGB1, ITGB4, ITGB8, IVNS1ABP, JAGN1, JAK1, JAKMIP1, JAM2, JAM3, JAZF1, JCAD, JMJD1C, JPH3, JPT1, JRKL, JTB, JUN, KALRN, KAT6B, KAT7, KATNB1, KBTBD11, KBTBD2, KBTBD6, KBTBD7, KBTBD8, KCMF1, KCNA2, KCNA4, KCNAB1, KCNB1, KCNC2, KCND3, KCNG3, KCNH3, KCNH8, KCNIP4, KCNJ10, KCNJ12, KCNJ3, KCNJ4, KCNJ9, KCNK13, KCNMA1, KCNMB4, KCNS2, KCNS3, KCNT2, KCNV2, KCTD16, KCTD18, KCTD4, KCTD6, KDM2A, KIAA0319, KIAA1191, KIAA1958, KIDINS220, KIF13A, KIF1C, KIF21A, KIF3A, KIF5A, KIF5C, KIFBP, KLC2, KLC4, KLF12, KLF13, KLHL1, KLHL21, KLHL25, KLHL26, KLHL28, KLHL32, KLHL36, KMT5A, KNDC1, KPNA5, KREMEN1, KRT222, KRT5, KSR2, KTN1, KYAT1, LAGE3, LAMA2, LAMB3, LANCL2, LANCL3, LARGE1, LARP6, LASP1NB, LCMT2, LCOR, LDB1, LDB2, LDLRAD4, LEMD2, LENG8, LEO1, LETM1, LHFPL4, LHFPL6, LILRB4, LIN54, LIN7C, LLGL1, LMAN2, LMO4, LMTK1, LMTK2, LONRF2, LRATD1, LRFN4, LRP10, LRP12, LRRC14, LRRC28, LRRC3B, LRRC41, LRRC49, LRRC4C, LRRC55, LRRC8B, LRRC8C, LRRC8D, LRRFIP1, LRRTM2, LRRTM3, LRSAM1, LRTM2, LRWD1, LSM12, LSM14A, LSM14B, LSM2, LSM3, LSM7, LTAP1, LTBP3, LUZP1, LUZP2, LY6H, LYNX1, LYST, LZIC, MACIR, MACO1, MACROD2, MAD2L1BP, MAF, MAF1, MAFB, MAFK, MAGEH1, MAGOH, MAIP1, MAK16, MALT1, MAN1A2, MAN2A2, MANEA, MAP1A, MAP1LC3B, MAP2K1, MAP2K5, MAP3K12, MAP6D1, MAP7D2, MAP9, MAPK1IP1L, MAPRE2, MAPT, MARCHF4, MARCHF7, MATCAP1, MBD4, MBD6, MBTPS1, MCC, MCCC2, MCHR2, MCMBP, MCRIP1, MCRS1, MCU, MDGA2, MDM4, MEAF6, MED12L, MED21, MED22, MEGF8, MEMO1, MEPE, METTL23, METTL25, METTL5, METTL9, MEX3C, MEX3D, MFAP1, MFAP3L, MFF, MGA, MGAT3, MGAT5, MIA3, MICAL2, MID1IP1, MIDEAS, MIDN, MIEN1, MIER1, MIER3, MIF, MIGA1, MIGA2, MINDY3, MINK1, MKLN1, MMP16, MMP17, MMUT, MOAP1, MOB1B, MOBP, MOCS2, MON1A, MORF4L1, MOSMO, MPPED1, MR1, MRAS, MRFAP1, MRO, MRPL11, MRPL15, MRPL16, MRPL33, MRPL35, MRPL39, MRPL40, MRPL42, MRPL46, MRPL47, MRPL49, MRPL50, MRPL57, MRPS12, MRPS17, MRPS18B, MRPS18C, MRPS22, MRPS25, MRPS28, MRPS6, MRTFB, MSH3, MSI2, MT1X, MTA2, MTCL1, MTERF3, MTFR1L, MTM1, MTMR12, MTMR6, MTRF1L, MTX2, MVB12B, MVD, MYG1, MYL6B, MYO18A, MYO5A, MYRIP, MYT1L, MZT1, MZT2A, N4BP3, NAA15, NAA20, NAA30, NABP2, NACAD, NADK2, NAP1L1, NAP1L2, NAP1L3, NAP1L4, NAP1L5, NARS1, NBAS, NBEA, NCAM1, NCAM2, NCBP1, NCK1, NCOA2, NCOA3, NCOR2, NCR3LG1, NDRG2, NDST3, NDUFA12, NDUFA3, NDUFA8, NDUFAF3, NDUFAF6, NDUFB11, NDUFB5, NDUFB6, NDUFB8, NDUFB9, NDUFC2, NDUFS2, NDUFS3, NDUFS8, NDUFV1, NECAB3, NECTIN3, NEDD8, NEIL1, NEK7, NELFB, NEMP1, NF1, NFATC1, NFATC2IP, NFIA, NFKBIL1, NFRKB, NFS1, NGB, NGDN, NHLRC3, NHSL1, NHSL2, NHSL3, NICN1, NIF3L1, NINJ2, NIPA2, NIPBL, NKAIN2, NKAIN3, NKD1, NLGN1, NLGN2, NMB, NME2, NMNAT1, NMNAT2, NMNAT3, NMT2, NOC2L, NOL4L, NOL9, NOLC1, NONO, NOTCH2, NOVA1, NPAS2, NPAT, NPC1, NPLOC4, NPM1, NPM2, NPTN, NPTX1, NQO1, NR1D2, NR1H2, NR2C2, NR2F1, NR3C1, NRBP1, NRBP2, NRG1, NRIP1, NRIP3, NRSN1, NRSN2, NRXN1, NSD1, NSD3, NSG2, NSMCE1, NTAN1, NTM, NTNG1, NTNG2, NTRK2, NTSR2, NUDT11, NUDT19, NUDT21, NUDT22, NUDT4, NUDT5, NUDT9, NUP58, NUP98, NWD2, NXPH3, NYAP1, OAZ2, OBI1, ODAD4, OGT, OLFM1, OLFM3, OLIG2, OPCML, ORAI2, ORC3, OSBPL1A, OSMR, OST4, OSTC, OTUD1, OTUD4, OXNAD1, OXR1, P2RY1, P4HB, PA2G4, PABPC5, PAFAH1B2, PAIP2, PANK1, PANK3, PAQR3, PAQR9, PARM1, PARP1, PARP8, PARP9, PAXBP1, PBRM1, PCBD1, PCBP1, PCBP2, PCDH1, PCDH10, PCDH18, PCDH19, PCDH7, PCDH8, PCDH9, PCDHGA10, PCDHGC5, PCF11, PCGF5, PCLO, PCMT1, PCNA, PCNT, PCNX4, PDCD4, PDCL, PDE12, PDE1B, PDE1C, PDE2A, PDE3A, PDE4DIP, PDHA1, PDHB, PDP1, PDP2, PDPK1, PDZD8, PEA15, PEF1, PEG3, PELI1, PELI2, PELI3, PELP1, PEX13, PEX2, PEX5L, PFDN5, PFKM, PGAP1, PGAP3, PGAP4, PGBD2, PGBD5, PGGT1B, PHB1, PHB2, PHF6, PHIP, PHLDB2, PHYHIP, PHYHIPL, PI4K2A, PI4KA, PIEZO2, PIK3CA, PIK3R1, PIK3R4, PINK1, PIP4K2C, PIP4P2, PIP5K1A, PIP5K1C, PITPNA, PITPNB, PJA1, PJA2, PKNOX1, PKP4, PLA2R1, PLAA, PLAAT4, PLCB1, PLCD3, PLCL2, PLCXD3, PLD4, PLEC, PLEKHA2, PLEKHA7, PLEKHF2, PLEKHH2, PLEKHM3, PLN, PLOD2, PLPBP, PLPP5, PLRG1, PLXNB1, PLXNB2, PLXNB3, PM20D2, PMF1, PMP2, PNISR, PNMA1, PNMA2, PNMA3, PNMA8B, PNOC, PNP, PNRC1, POGK, POLE3, POLR1C, POLR2A, POLR2K, POLR3A, POLR3D, POLR3F, POLR3GL, POMK, POMP, POP7, POPDC3, POR, POU2F1, POU3F1, POU3F2, POU6F1, PPA2, PPARA, PPARGC1B, PPFIA3, PPFIA4, PPIB, PPID, PPIL1, PPM1G, PPME1, PPP1CA, PPP1CC, PPP1R14B, PPP1R14C, PPP1R15B, PPP1R1B, PPP1R26, PPP1R3E, PPP2CA, PPP2R2D, PPP2R5D, PPP3CA, PPP4R1, PPP4R2, PPTC7, PRCD, PRCP, PRDX3, PRDX5, PRDX6, PREB, PRELID1, PREPL, PRICKLE2, PRKAA2, PRKAR1B, PRKCE, PRKCI, PRKCSH, PRMT1, PRMT2, PRMT7, PRMT9, PRPF19, PRPF38B, PRPF39, PRPF4, PRPF40A, PRPF8, PRPSAP1, PRR14L, PRRC2A, PRRT2, PRRT3, PRTG, PRXL2C, PSAP, PSD3, PSENEN, PSIP1, PSMA5, PSMB7, PSMC2, PSMC3, PSMD1, PSMD12, PSMD6, PSME3IP1, PSMG3, PTCH1, PTCHD1, PTDSS1, PTEN, PTER, PTK2, PTMA, PTMS, PTP4A2, PTPA, PTPDC1, PTPN11, PTPN14, PTPRA, PTPRG, PTPRO, PTRH2, PTS, PUF60, PURG, PWP1, PWWP2B, PXDC1, PXK, PYGO1, QARS1, QRICH1, QTMAN, QTRT1, R3HCC1L, RAB11FIP4, RAB12, RAB15, RAB1A, RAB1B, RAB22A, RAB2B, RAB31, RAB33B, RAB39A, RAB39B, RAB3C, RAB3GAP1, RAB40B, RAB40C, RAB4A, RAB5A, RAB8B, RABGAP1L, RABGGTB, RABL3, RABL6, RAC1, RACGAP1, RACK1, RAD21, RAD23A, RALB, RALGAPA1, RALGDS, RAMP1, RAP1GDS1, RAP2B, RAPH1, RASA1, RASA3, RASEF, RASGEF1A, RASGRP1, RASGRP3, RASL11B, RASSF8, RBIS, RBM10, RBM12, RBM15, RBM25, RBM28, RBM39, RBM48, RBMXL1, RBPJ, RCAN1, RCAN2, RCC2, REEP3, REEP5, RELL2, RELN, REPS2, RER1, RERE, RETREG1, RETREG2, RETREG3, RFK, RFTN2, RGMB, RGS7BP, RHBDD1, RHOBTB3, RICTOR, RIMKLA, RIMKLB, RIMS2, RLF, RLIM, RMDN1, RMP64, RNASEH1, RNASEH2B, RNASEK, RNF111, RNF114, RNF123, RNF150, RNF157, RNF168, RNF169, RNF175, RNF180, RNF182, RNF20, RNF207, RNF208, RNF25, RNF41, RNF5, RNFT2, RNPC3, ROCK2, ROM1, RPA1, RPL10, RPL13A, RPL14, RPL15, RPL27, RPL35A, RPL37, RPL39, RPL4, RPL7, RPL9, RPLP1, RPN1, RPN2, RPRD1A, RPRML, RPS11, RPS14, RPS19BP1, RPS21, RPS27A, RPS27L, RPS6KC1, RPS7, RPSA, RRAGA, RRM1, RRP1B, RRP36, RSBN1L, RSL1D1, RSPRY1, RTF1, RTKN2, RTL10, RTN1, RTN2, RTN3, RTP5, RUNDC1, RUSC2, RUSF1, RUVBL2, RWDD4, RXFP1, RXRA, RXYLT1, RYBP, RYR3, S100A1, S100A6, S100A9, SAFB, SALL3, SAMD1, SAMD4B, SAMD8, SANBR, SAP30, SAP30L, SARAF, SAV1, SBF2, SBNO1, SCAF11, SCAF4, SCAND1, SCG5, SCN2B, SCN3B, SCN8A, SCN9A, SCO1, SCOC, SCP2, SCRIB, SCYL1, SDC3, SDC4, SDHAF3, SEC11A, SEC24A, SEC31A, SECISBP2L, SELENBP1, SELENON, SELENOT, SELENOW, SEMA3E, SEMA4A, SEMA4F, SEMA6B, SEMA6D, SEPTIN11, SEPTIN5, SEPTIN8, SEPTIN9, SERBP1, SERGEF, SERP1, SERPINA3, SERPINH1, SERPINI1, SESN2, SESN3, SET, SETBP1, SETD2, SETD7, SETDB1, SEZ6L2, SF1, SF3A3, SF3B1, SFXN1, SGCD, SGF29, SGPL1, SGSH, SGSM1, SGTB, SH2B1, SH3BGRL, SH3BGRL2, SH3BGRL3, SH3RF3, SHC4, SHFL, SHISA7, SHISA9, SHMT1, SHQ1, SHTN1, SIAH1, SIDT2, SIK2, SIN3B, SKIDA1, SKIL, SLA, SLC12A5, SLC13A5, SLC16A14, SLC16A2, SLC16A9, SLC20A1, SLC22A5, SLC24A3, SLC25A18, SLC25A20, SLC25A29, SLC25A32, SLC25A4, SLC25A44, SLC25A46, SLC25A6, SLC27A4, SLC29A4, SLC2A13, SLC30A5, SLC33A2, SLC35A5, SLC35B1, SLC35B2, SLC35B4, SLC35C1, SLC35D4, SLC35E1, SLC35F3, SLC35G2, SLC36A4, SLC38A11, SLC39A10, SLC39A11, SLC3A2, SLC41A2, SLC43A2, SLC44A2, SLC45A3, SLC48A1, SLC4A10, SLC4A1AP, SLC6A1, SLC71A1, SLC8A1, SLC9A6, SLC9B2, SLCO1C1, SLCO3A1, SLITRK1, SLITRK5, SLTM, SLX4, SMAD1, SMAD3, SMAD5, SMARCA5, SMARCAD1, SMARCC2, SMC6, SMG5, SMIM12, SMIM15, SMIM18, SMIM7, SNAP25, SNAPC3, SNAPC5, SNCG, SND1, SNF8, SNRK, SNRNP200, SNRNP48, SNRPB, SNRPG, SNTB1, SNX17, SNX2, SNX30, SNX32, SNX9, SOCS4, SOCS5, SOCS6, SON, SORL1, SOSTDC1, SOWAHA, SOX9, SP1, SP3, SPACA6, SPINDOC, SPINT2, SPOCK1, SPOCK3, SPOPL, SPPL3, SPRED1, SPRY4, SPRYD3, SPTAN1, SPTBN2, SPTSSB, SPTY2D1, SQSTM1, SRD5A1, SRGAP1, SRGAP2B, SRGAP3, SRP68, SRP72, SRPRB, SRSF1, SRSF12, SRSF2, SRSF4, SSBP3, SSBP4, SSRP1, SSTR2, ST18, ST3GAL2, ST6GALNAC6, STAC2, STAM, STARD13, STAU1, STIP1, STK17A, STK32C, STK38L, STMN3, STMP1, STOML2, STON2, STRBP, STRIP1, STRN3, STYX, SUB1, SUCLA2, SUCLG2, SUDS3, SUGT1, SULF2, SUMO2, SUMO3, SUPT3H, SUPT7L, SURF4, SUSD4, SV2A, SV2B, SVIP, SVOP, SYN2, SYNC, SYNGAP1, SYNGR1, SYNJ2BP, SYNPO, SYT11, SYT12, SYT3, SYVN1, TAB3, TACC1, TADA3, TAF1, TAF13, TAF1D, TAF4B, TAF7, TAFA1, TAFA2, TAGLN3, TALDO1, TANGO2, TANK, TAOK1, TAOK2, TAPT1, TARS2, TASOR, TAX1BP1, TBC1D24, TBC1D4, TBC1D5, TBC1D8B, TBCA, TBCK, TBK1, TBL1XR1, TBR1, TCEA1, TCEAL1, TCEAL2, TCEAL3, TCEAL5, TCEAL8, TCEAL9, TCERG1L, TCF12, TCF4, TCHP, TCTA, TEAD1, TECPR2, TEF, TENM2, TENM3, TENM4, TERF1, TET1, TET2, TET3, TEX264, TFDP1, TGFBR2, TGOLN2, THAP11, THAP2, THBD, THOP1, THRB, THY1, TIAL1, TIAM2, TIMM17A, TIMM29, TIMMDC1, TINCR, TIPARP, TIPRL, TJP2, TK2, TKFC, TLCD3B, TLE1, TLN2, TLR1, TLR4, TM2D1, TM2D2, TM2D3, TM6SF1, TM7SF2, TMA7, TMBIM1, TMCO1, TMED10, TMED3, TMED7, TMEFF2, TMEM123, TMEM125, TMEM127, TMEM129, TMEM130, TMEM134, TMEM141, TMEM14B, TMEM151B, TMEM161B, TMEM163, TMEM167A, TMEM170A, TMEM178B, TMEM183A, TMEM184B, TMEM184C, TMEM198, TMEM203, TMEM219, TMEM222, TMEM229B, TMEM234, TMEM235, TMEM237, TMEM242, TMEM248, TMEM25, TMEM256, TMEM263, TMEM41B, TMEM43, TMEM45A, TMEM60, TMEM68, TMEM9, TMEM94, TMEM9B, TMLHE, TMOD1, TMOD2, TMOD3, TMT1A, TMTC1, TMX2, TNFRSF25, TNIK, TNKS, TNXB, TOGARAM1, TOMM20, TOMM40L, TOP1, TOR1A, TOX, TPM3, TPP1, TPRN, TPST1, TRA2A, TRA2B, TRAF3, TRAF6, TRAF7, TRAPPC11, TRAPPC2, TRAPPC2L, TRAPPC4, TRAPPC8, TRAPPC9, TRIB1, TRIM17, TRIM27, TRIM28, TRIM32, TRIM33, TRIM36, TRIM41, TRIM47, TRIM54, TRIM68, TRIP12, TRMT10C, TRMT61A, TRPM2, TRPT1, TRRAP, TRUB2, TSC1, TSC22D4, TSEN34, TSFM, TSHZ2, TSLIG1, TSLIG3A, TSLIG3B, TSNAX, TSPAN3, TSPAN5, TSPYL1, TSPYL2, TSR1, TSTD2, TTC13, TTC14, TTC6, TTC7B, TTLL3, TTLL4, TTLL7, TTYH1, TUB, TUBA1A, TUBB, TUBB3, TUBB4B, TULP4, TVP23B, TWF1, TXNRD1, TYW5, U2AF1, UAP1, UBA7, UBAP2L, UBE2E1, UBE2H, UBE2L3, UBE2L6, UBE2N, UBE2V2, UBE2Z, UBE4A, UBL5, UBLCP1, UBP1, UBR3, UBXN1, UBXN10, UBXN7, UCK1, UCK2, UGCG, UGGT1, UGP2, UGT8, ULK1, UNC5C, UPF2, UPP1, UQCC3, UQCR10, UQCRB, UQCRC2, UQCRH, UQCRQ, USF3, USHBP1, USO1, USP12, USP15, USP16, USP20, USP24, USP37, USP38, USP39, USP47, USP54, USP6, USP7, USP8, USP9X, UTP11, UTP14A, UTP15, UTP3, UVRAG, VAPB, VARS1, VASN, VAT1L, VBP1, VCF1, VCP, VCPIP1, VDAC1, VDAC2, VEZF1, VGLL4, VIPAS39, VLDLR, VOPP1, VPS13C, VPS26B, VPS33A, VPS36, VPS39, VPS45, VPS51, VPS54, VPS72, VPS8, VSNL1, VSTM2A, VWA3A, VWC2, VXN, WASF3, WASHC2C, WASHC5, WBP1L, WBP2, WDFY3, WDPCP, WDR26, WDR43, WDR49, WDR74, WDTC1, WIF1, WIPF2, WIPI2, WNK3, WNT9A, WSB2, WTAP, WWC2, XKR4, XPO4, XPO5, XPO6, XPOT, XPR1, XTBD1, YAP1, YEATS2, YIPF4, YIPF5, YJEFN3, YME1L1, YPEL2, YTHDF2, YWHAB, YWHAG, YWHAQ, YWHAZ, ZBED6, ZBED8, ZBTB1, ZBTB20, ZBTB4, ZBTB40, ZBTB43, ZBTB44, ZBTB47, ZBTB5, ZBTB7B, ZC3H13, ZC3H18, ZCCHC24, ZCRB1, ZDHHC14, ZDHHC16, ZDHHC20, ZDHHC22, ZDHHC23, ZDHHC4, ZDHHC5, ZEB2, ZER1, ZFHX3, ZFP3, ZFYVE19, ZFYVE9, ZHX1, ZHX3, ZIC1, ZMAT2, ZMAT3, ZMIZ2, ZMYM1, ZMYM3, ZMYND8, ZNF10, ZNF12, ZNF121, ZNF136, ZNF141, ZNF143, ZNF16, ZNF180, ZNF205, ZNF227, ZNF235, ZNF24, ZNF273, ZNF287, ZNF318, ZNF319, ZNF32, ZNF322, ZNF333, ZNF33A, ZNF345, ZNF358, ZNF365, ZNF383, ZNF385A, ZNF395, ZNF41, ZNF420, ZNF426, ZNF428, ZNF431, ZNF432, ZNF433, ZNF440, ZNF443, ZNF445, ZNF460, ZNF461, ZNF473, ZNF48, ZNF486, ZNF507, ZNF540, ZNF544, ZNF555, ZNF569, ZNF576, ZNF587, ZNF596, ZNF598, ZNF599, ZNF607, ZNF608, ZNF611, ZNF627, ZNF639, ZNF641, ZNF652, ZNF662, ZNF667, ZNF680, ZNF700, ZNF704, ZNF708, ZNF724, ZNF740, ZNF747, ZNF761, ZNF770, ZNF771, ZNF773, ZNF776, ZNF780A, ZNF791, ZNF793, ZNF804A, ZNF804B, ZNF808, ZNF829, ZNF830, ZSWIM6, ZWILCH, ZXDB
